Paper: PMC8375582
Source: Rummagene, which extracts columns of genes from supplementary tables. Genes are given as human symbols even where the study used another organism, and not in the table's order.

Column: mmc2.xlsx-Table_S6-Ensembl_ID; mmc2.xlsx-Table_S6-Gene_Symbol
Caption: Supplement 2
Genes (124): ABCC8 ANXA2 CACHD1 CACNA1A CACNA1B CACNA1C CACNA1D CACNA1E CACNA1F CACNA1G CACNA1H CACNA1I CACNA1S CACNA2D1 CACNA2D2 CACNA2D3 CACNA2D4 CACNB1 CACNB2 CACNB3 CACNB4 CACNG2 CACNG3 CACNG4 CACNG5 CACNG7 CACNG8 CATSPER1 GAS6 GRIN1 GRIN2A GRIN2B GRIN2C GRIN2D GRIN3A HCN1 HCN2 HCN3 HCN4 HVCN1 IL1RAPL1 ITGAV KCNA1 KCNA10 KCNA2 KCNA3 KCNA4 KCNA5 KCNA6 KCNA7 KCNB1 KCNB2 KCNC1 KCNC2 KCNC3 KCNC4 KCND1 KCND2 KCND3 KCNE1 KCNE2 KCNE3 KCNE4 KCNE5 KCNF1 KCNG1 KCNG2 KCNG3 KCNG4 KCNH1 KCNH2 KCNH3 KCNH4 KCNH5 KCNH6 KCNH7 KCNH8 KCNIP2 KCNJ1 KCNJ10 KCNJ11 KCNJ12 KCNJ13 KCNJ14 KCNJ15 KCNJ16 KCNJ2 KCNJ3 KCNJ4 KCNJ5 KCNJ6 KCNJ8 KCNJ9 KCNK1 KCNK18 KCNK2 KCNK6 KCNMA1 KCNQ1 KCNQ2 KCNQ3 KCNQ4 KCNQ5 KCNS1 KCNS2 KCNS3 KCNT1 KCNT2 KCNU1 KCNV1 KCNV2 LRRC26 LRRC38 LRRC52 LRRC55 NCS1 OPRM1 PKD2 PTK2B REST RYR1 TMC1 TMC2 TPCN2
